Paper: PMC9256677
Gene lists read by software from the paper's tables and supplementary files (Rummagene). Names were converted to human gene symbols, whatever the organism studied; row order is not kept.

Column: 41420_2022_1098_MOESM3_ESM.docx-2-Gene
Caption: were synthesized by GenePharma (Shanghai, China). Three different MTHFD2 siRNA duplexes were tested, and si-MTHFD-**1**  Supplemental Tables
Genes (6): ATP5MC3, MCM4, MCM7, MTHFD2, SNAI1, ZEB1
